Source: Rummagene, which extracts columns of genes from supplementary tables. Genes are given as human symbols even where the study used another organism, and not in the table's order.

Genes (5): CA1, QPCT, CA2, CA4, CA3
Column: 41419_2024_7218_MOESM24_ESM.xlsx-Fig_1-Unnamed_1; 41419_2024_7218_MOESM24_ESM.xlsx-Fig_S2-Unnamed_1

Paper: PMC11554683
